Gene lists read by software from the paper's tables and supplementary files (Rummagene). Names were converted to human gene symbols, whatever the organism studied; row order is not kept.

Genes (14): CACNA1E HGF IGF1 IL7 INPP4B LIF MAP3K9 MAPK4 MAPK9 PIK3R3 PIP5K1A PIP5K1C TXK VEGFC
Column: jsrm-09-019.pdf-2-Unnamed_1

Genes (8): CHUK IGF1 IL7 LIF MAPK9 PIK3R3 TXK VEGFC
Column: jsrm-09-019.pdf-3-Unnamed_1

Paper: PMC3908308
